Paper: PMC9004343
Gene lists read by software from the paper's tables and supplementary files (Rummagene). Names were converted to human gene symbols, whatever the organism studied; row order is not kept.

Column: NIHMS1793837-supplement-2.xlsx-Table_S1-Table_S1_sgRNA_sequences_used_in_this_research_Related_to_STAR_METHODS
Caption: as mentioned in virus production. sgRNA sequences used in this research are listed in **Table S1**
Genes (10): AFG2A, AFG2B, CARS1, CINP, EEF2, FBL, POLR3K, RPP21, TSR2, VIRMA
